Paper: PMC9363934
Source: Rummagene, which extracts columns of genes from supplementary tables. Genes are given as human symbols even where the study used another organism, and not in the table's order.

Column: CRIRH2022-7709246.nxml--Items
Caption: and 2. The lymph node flow cytometry did not demonstrate B cell clonal expansion (**Table 3**)  Leukemia/lymphoma evaluationViability %Gate BMarkerCD2CD3CD4CD5CD7CD8CD10CD11cCD13CD19CD19+CD5+CD20CD23CD33CD34CD38CD45CD56+CD3−CD64CD117HLA_DRKappa CD19+Lamda CD19+K/L ratio
Genes (15): FCGR1A CD19 ANPEP CD34 PTPRC CD8A CD4 CD7 CD2 CD38 CD5 FCER2 KIT CD33 MME
